Source: Rummagene, which extracts columns of genes from supplementary tables. Genes are given as human symbols even where the study used another organism, and not in the table's order.

Genes (62): CD8A CD2 IL2RA SLAMF1 CCR3 LTA CCR7 PTPRC CXCR4 IL4R CXCR3 CD4 HAVCR2 CXCR5 DPP4 PDCD1 CD38 FCGR3A CD7 IL1R1 TGFBR2 TNF IL23R KLRK1 IFNGR1 FCGR3B IL17RB CCR6 IL18R1 IL21R LRRC32 CD40LG CTLA4 IL7R IL33R CCR5 SLAMF6 ICOS ENTPD1 KIT ITGAE IL15RA TGFB1 HAVCR1 CCR8 NT5E TNFRSF18 PTCRA LTBR CD44 TNFSF11 IZUMO1R LAG3 KLRD1 IL12RB2 TNFRSF4 CCR1 SELL IL12RB1 TGFBR1 CCR4 KLRB1
Column: ppat.1006678.s016.txt--Ensembl_Gene_ID
Caption: of 63 genes broadly used to classify CD4+ T cell subpopulations (S5A Fig and **S1 Table**)  List of 63 prototypical genes characterizing CD4+ T cell subpopulations and used for the generation of heatmaps in S5A Fig.(TXT)  Click here for additional data file

Genes (63): NCOR2 CXCR3 FCGR3B CD40LG TGFBR2 CD4 CD7 CCR7 CCR6 IL4R IL21R TNF IL2RA NT5E TGFB1 CCR8 LTBR IFNGR1 IL17RB DPP4 CD8A LAG3 SLAMF1 CXCR4 TNFRSF18 IL7R PDCD1 TGFBR1 IL15RA KLRB1 IL18R1 CCR1 IL12RB2 CD44 CD38 KIT KLRK1 LRRC32 ENTPD1 PTPRC HAVCR2 IL33R IL23R ICOS IL12RB1 ITGAE TNFSF11 CXCR5 CCR5 SLAMF6 HAVCR1 CCR4 CD2 PTCRA TNFRSF4 IZUMO1R KLRD1 FCGR3A CTLA4 CCR3 SELL LTA IL1R1
Column: ppat.1006678.s016.txt--Associated_Gene_Name

Genes (277): CD70 SIRPA CD28 PLAUR CEACAM8 CD38 CD163 MCAM CD55 NOTCH3 NCR3 ITGB1 ITGA5 CD74 CD46 KIT HLA-G SIGLEC7 TREM1 CD96 SEMA4D CX3CR1 TNFSF13B CD6 NRP1 LY75 ITGB4 ITGA4 FCAMR CD58 CD81 ICOSLG CD7 SIGLEC5 DDR1 CD276 PVR LGALS9 NT5E ANPEP IL4R IL6R ERBB3 CD53 FGFR4 IL10RA KLRK1 CCR7 THBD CDH5 CCR6 CD1C PTPRC THY1 OPRD1 IGF1R PDGFRB FCRL4 SELL NGFR TNFRSF4 IL3RA CSF1R CD200 CSF2RA BST2 CD44 BTN3A1 ITGAX FCER1A TREML2 ITGA6 IL7R ABCB1 CTLA4 CDH2 SIGLEC10 CD9 CD69 HLA-E FCGR2A ITGA3 TNFSF14 CD300LF NOTCH2 CD48 SELE JAG2 FCGR1A KIR2DL3 EPCAM PODXL ITGAV LILRB2 DLL1 CLEC9A CR1 TNFRSF13C NECTIN2 CD93 FOLH1 PDGFRA CD274 CD36 ADAM10 IL2RA ITGAL TFRC CD209 VPREB1 LILRB1 CLEC10A CDH1 IL13RA2 KIR2DL4 CEACAM1 HAVCR1 LILRB3 KIR3DL1 CXCR3 CD34 CD27 ITGAM INSR FCAR NPAT CD1D SIGLEC1 TLR6 ITGB2 CD79B TNFRSF14 MME SDC1 KLRF1 CD14 SIRPB1 CD109 TNFRSF12A C3AR1 CD82 SLAMF1 TSPAN7 IL18R1 ICAM2 TIMD4 CRLF2 SIGLEC9 DPP4 CRTAM LILRA2 CD47 NCR1 CD207 CD180 CD244 LGALS3 CD3E CCR5 CD5 TNFRSF13B SELP FCER2 PTPRJ NCAM1 B3GAT1 CD99 TNFSF11 CD80 SUSD2 FUT4 TNFSF10 TLR2 TNFSF4 BCR CD59 C5AR2 CD22 ICAM3 SELPLG CD84 CSF3R ALCAM MS4A1 TNFRSF8 FCGR3A NPC1 PDPN ICOS MRC1 SPN ENTPD1 TEK SEMA7A VCAM1 ENPP3 FAS B2M TNFRSF9 CCR3 ITGAE CXCR4 PROCR NECTIN1 CD83 TLR10 LAMP1 KLRD1 ITGB3 CD1A CD2 KLRB1 CLEC12A CD40 SIRPG IL2RB NOTCH4 GP1BA ATP1B3 C5AR1 CDCP1 CLEC4C IL21R ERBB2 CD33 HLA-A TGFB1 CD226 FLT3 CD200R1 CR2 CD1B TLR4 PDCD1LG2 IGLL1 ENG SLAMF7 CCR10 CD40LG FCRL6 CD8A TNFSF9 TRIM35 ITGA2B CSF2RB TNFRSF25 IFNGR1 CD19 CD86 LILRB4 IL2RG SLAMF6 ICAM1 TNFRSF18 LRRC32 FZD4 ABCG2 ACE IL15RA LY9 IL9R CD63 CD52 DLL4 TNFRSF10B ACKR3 ALPL FASLG SIGLEC8 CD4 NOTCH1 ITGA1 CD300E CD164 HAVCR2 LILRA4 TNFRSF10A
Column: ppat.1006678.s017.txt--IDs_Symbol
Caption: rank correlation between each surface protein expression and GFP levels in each individual cell (**S2 Table**)  Correlation values represented in Fig 2B.First column in the table corresponds to the Spearman rank correlation between surface protein expression and GFP levels in individual cells (see text). Second column corresponds to the correlation of the corresponding gene expression levels with PC2 in Fig 1B, as determined by single-cell RNA-seq.(TXT)  Click here for additional data file

Genes (12): ATP1B3 CD74 DPP4 CD28 CD48 CD58 TNFSF10 BST2 CD2 TFRC CD63 HAVCR2
Column: ppat.1006678.s022.xlsx-Feuil1-S7_Table_Antibodies_used_for_Flow_Cytometry_Screening_validation
Caption: with PBS-BSA, and incubated at 4°C for 30 min with the different surface antibodies (**S7 Table**)  List of antibodies used for flow cytometry for screening validation of the candidate markers (Fig 2C).(XLSX)  Click here for additional data file

Genes (10): HAVCR2 DPP4 CD58 CD28 CD48 CD2 CD63 BST2 ATP1B3 TFRC
Column: ppat.1006678.s018.xlsx-Statistical_analysis-S3_Table; ppat.1006678.s018.xlsx-Individual_fold-increase_values-Fold-Increase_values_for_each_subpopulation_for_each_marker_and_each_donor_compared_to_unsorted_cells
Caption: compared to CD25high was also statistically significant for 8 out of the 11 candidates (**S3 Table**)  Statistical analysis (P-values) assessing the effect on the fold-increase of permissive cells compared to unsorted cells caused by the addition of a second marker (MRKhigh) to the CD25high population, as determined by a linear regression model accounting for the donor effects (S10 Fig).To make the test robust to departures from normality of the residuals distribution, 3 alternative transformations of the dependent variable were used: absolute rank, relative rank within donor and log-transformation of the fold increase.(XLSX)  Click here for additional data file

Genes (13): CD74 BST2 CD2 CD63 CD58 TNFSF10 HAVCR2 TNFRSF9 TFRC ATP1B3 DPP4 CD28 CD48
Column: ppat.1006678.s023.xlsx-Feuil1-S8_Table_Antibodies_used_for_single_sorting_and_CD25highMRK_sortings
Caption: RoboSep buffer (Stemcell Technologies). After cell washing, cells were incubated with the different antibodies (**S8**)  List of antibodies used for FACS sorting of single and CD25highMRK sortings candidate markers (Figs 3B and 4B).(XLSX)  Click here for additional data file

Genes (94): METRNL IFIT3 SLFN5 TRIB2 CIMAP1B CES4A KLHL24 IRF7 ADM2 DDX60L SAMD4A SAMD9L TMEM150A TYMP YPEL3 NR4A1 CDH1 FBXO2 GIMAP1 CD27 CSF2RB HRH1 MYH6 CLC GCNT4 IDUA GNG8 SECTM1 SLC16A3 SPEG ISG20 ITGA2B AGRN IFIT2 IL23A PLCH2 DCHS1 ANO8 NTNG2 PGGHG KIFC2 IZUMO4 CALCOCO1 XAF1 CITED4 MDK EPSTI1 RIPK3 MEGF6 SYTL1 GBP6 ST8SIA6 LRRN2 TCP11L2 PLAC8 GBP5 IFI44L SAMD9 MVP COL18A1 TXK COL6A2 ATOSB LAYN BMF YPEL5 PITPNM2 ACP5 FCRL3 ISG15 HELZ2 EGLN3 TMT1A FBXO32 CYSLTR1 LRRC32 WNT10A MXD4 TP53INP1 ARSA RASGRP2 SLC35D2 NLRP6 FGF9 TMIGD2 IL1RN CEACAM1 CACNA1H XIRP1 RSAD2 PIK3IP1 GATA2 MX1 SPTBN5
Column: ppat.1006678.s020.txt--EnsemblID
Caption: in the type I interferon pathway (GO:0060337) and the defense response to virus (GO.0051607; **S5 Table**)  96 genes differentially expressed between sorted CD25high and CD25highMRK3high (CD25highCD298highCD63highCD317high) subpopulations (fold change higher or lower than 2 and adjusted p-value of < 0.001; DESeq2 test).(TXT)  Click here for additional data file

Genes (95): MXD4 YPEL5 IRF7 LRRN2 EGLN3 MX1 SLC35D2 NTNG2 METRNL IDUA PIK3IP1 KLHL24 HRH1 NLRP6 LAYN FBXO32 SLFN5 ADM2 SPTBN5 CES4A FGF9 SSTR3 CYSLTR1 DDX60L SAMD9L WNT10A FBXO2 ATOSB SPEG TMT1A CALCOCO1 CDH1 GBP6 FCRL3 RASGRP2 COL6A2 IZUMO4 ST8SIA6 SLC16A3 PLAC8 CITED4 ITGA2B GIMAP1 PITPNM2 ACP5 MYH6 MEGF6 CIMAP1B SYTL1 IFI44L ARSA CD27 CACNA1H IFIT2 RSAD2 BMF XIRP1 AGRN GATA2 HELZ2 TP53INP1 IL1RN IFIT3 EPSTI1 IL23A XAF1 NR4A1 GNG8 TXK PGGHG PLCH2 RIPK3 DCHS1 CEACAM1 TMIGD2 GCNT4 GBP5 KIFC2 COL18A1 MDK SAMD9 CSF2RB CLC MVP YPEL3 TMEM150A ISG15 SAMD4A TRIB2 ISG20 TYMP LRRC32 SECTM1 ANO8 TCP11L2
Column: ppat.1006678.s020.txt--Associated_Gene_Name

Paper: PMC5658171
